Paper: PMC8319923
Gene lists read by software from the paper's tables and supplementary files (Rummagene). Names were converted to human gene symbols, whatever the organism studied; row order is not kept.

Column: ao1c01270.nxml--gene_name
Caption: quantified 19 proteins in the ECM signaling pathway by PRM with the same samples (**Table 2**)  Ratio of OACC_T/OACC_N Detected by LC–MS/MS and PRMLAMA5HSPG2LAMB1LAMC1ITGB1ITGB4AGRNTHBS2TNCLAMA3ITGA6ITGA2LAMB3COL1A1CD44LAMA4LAMC2THBS4LAMA1
Genes (20): CLEC11A, CLSTN1, COL5A1, COL7A1, FABP7, FNDC1, GAS6, HAPLN1, ITGA9, LAMA5, LAMB3, LAMC2, MATN2, MDK, MFGE8, PXDN, SBSN, SPARC, THBS2, VCAN

Column: ao1c01270.nxml--gene_name_1
Genes (20): ACTA1, ACTN2, AGR2, B3GNT3, BPIFB1, BPIFB2, CA4, CASQ1, CKM, COX7A2L, KIAA0513, MB, MUC5B, MYBPC1, MYH2, MYL3, PRR27, SLC35B2, TMEM41B, TNNC1

Column: ao1c01270.nxml--protein_gene
Genes (19): AGRN, CD44, COL1A1, HSPG2, ITGA2, ITGA6, ITGB1, ITGB4, LAMA1, LAMA3, LAMA4, LAMA5, LAMB1, LAMB3, LAMC1, LAMC2, THBS2, THBS4, TNC
